Paper: PMC12809533
Gene lists read by software from the paper's tables and supplementary files (Rummagene). Names were converted to human gene symbols, whatever the organism studied; row order is not kept.

Column: v2.xml-Table_4-Gene_name
Genes (39): PCDH1, PCDHA1, PCDHA10, PCDHA11, PCDHA12, PCDHA13, PCDHA2, PCDHA3, PCDHA4, PCDHA5, PCDHA6, PCDHA7, PCDHA8, PCDHA9, PCDHB10, PCDHB11, PCDHB12, PCDHB13, PCDHB14, PCDHB15, PCDHB3, PCDHB4, PCDHB9, PCDHGA1, PCDHGA10, PCDHGA11, PCDHGA12, PCDHGA3, PCDHGA5, PCDHGA6, PCDHGA7, PCDHGA8, PCDHGB1, PCDHGB2, PCDHGB3, PCDHGB4, PCDHGB5, PCDHGB6, PCDHGB7
